Paper: PMC7919324
Gene lists read by software from the paper's tables and supplementary files (Rummagene). Names were converted to human gene symbols, whatever the organism studied; row order is not kept.

Column: 12885_2021_Article_7857.nxml--Gene
Caption: selected the top 50 genes DEG across all the ten adenocarcinoma-adenoma paired samples (Table **2**)  Top 50 DEG, 29 upregulated and 21 downregulated, observed exclusively in all the ten samples of adenocarcinoma (presented by FC)UpregulatedSIM2FAPFUT1ESM1FABP6COL1A1WNT2ELNETV4ACANLARP6FADS1SCRN1LY6ETCFL5PROCRFAM150ACOL5A2FAM72DSPARCPARVBVEGFAUBE2CAUNIPGKLRP8DIAPH3FAM162BCENPJDownregulatedCLCA1HEPACAM2B3GNT6BEST2L1TD1ADH1AADH1CGALNT8SPTLC3SPINK2ATOH8KCNMA1NEURLPIGRMFSD4ARHGAP44SERTAD4PLA2G10NEDD4LACADVLPID1
Genes (50): ADH1A, SLC60A1, PROCR, FADS1, ACADVL, COL5A2, SCRN1, AUNIP, ESM1, PARVB, SPARC, FAP, L1TD1, LARP6, RUMY4, LY6E, GK, ADH1C, DIAPH3, ELN, COL1A1, CLCA1, TCFL5, ALKAL1, ATOH8, ARHGAP44, WNT2, SERTAD4, PIGR, VEGFA, FABP6, ACAN, PLA2G10, HEPACAM2, UBE2C, SIM2, BEST2, B3GNT6, SPTLC3, FAM162B, GALNT8, PID1, KCNMA1, FUT1, SPINK2, NEDD4L, CPAP, ETV4, LRP8, NEURL1

Column: 12885_2021_7857_MOESM5_ESM.docx-0-Genes
Caption: be directly linked to colorectal cancer (Metacore from Clarivate Analytics) (Table S3, Additional File **5**)  Additional file 5 Table S3. Enrichment of signaling pathways analysis
Genes (20): CXCL8, COL4A3, IGFBP3, SDC2, EDNRA, VEGFA, TGFB2, KLK1, CALD1, CLDN1, E2F1, SPARC, PLAU, IRS1, VCAN, OSM, COL1A1, KLK3, PDGFRB, COL3A1
